Gene lists read by software from the paper's tables and supplementary files (Rummagene). Names were converted to human gene symbols, whatever the organism studied; row order is not kept.

Genes (1504): ACAT2 HMGB1 SUCLG1 SESN1 SARAF SNRPA1 KIFC1 MRPL13 ATP5MC1 TNRC6B SLC3A2 PPP1R7 NAPA AURKB PSMB6 BAX CORO1A FOXP1 HMGB3 SUZ12 GIMAP1 TACC3 PPIH PRC1 RPL7 ANLN PRIM1 HNRNPF MRPS11 PIK3IP1 NAA50 TPM3 SRRT AP1M1 VCP EZH2 CDC20 AAK1 UBB YWHAH RRM2 UFD1 GNA15 NCAPD2 MZT2A RPL35A LMAN2 ARL6IP4 ZFP36 APOBEC3G RFC3 HMGN3 TMSB10 CKS2 WDR76 MCM6 TOP2A RAC2 STAT4 LSP1 TNFRSF18 ABRACL KIF20A NDUFB7 CDK5RAP2 PPP2R5C LMNB2 OPTN HSP90AA1 RPS2 HAUS8 PSIP1 RPL27A PARP1 FDPS EEF1B2 SNRNP40 RPL4 CXCR3 UQCRFS1 CDKN1A PSMD4 CD44 SUMO3 NUF2 PTGER2 CAMK4 SLC25A11 KIF23 TCERG1 RPL11 ADI1 CLIC1 SYTL3 DNAJB11 GET3 RNASET2 MYL12B RPL19 EED SORL1 ACTB GMFG FAM111B CDK6 MPC1 DDX39A MTDH MANF LGMN MRPL36 POLD3 TMEM14C SASS6 POLR2J3 UBE2L3 AHCY COX20 LIMS1 DDB1 SERINC5 MSH2 CMTM6 PMVK SLBP SACK1D PSMD13 SH3YL1 EIF4A3 CALM1 CORO1C SRSF8 TXK CEP57 ROMO1 ATP5MF S100A11 BUB1 E2F2 DPM2 UBL5 IQGAP1 HMGB2 CAP1 TIMELESS XRCC5 CYC1 RPL30 LUC7L2 BIRC5 ECT2 MRPS16 GDI2 TK1 PDAP1 CHMP2A ATXN10 PTMA POLA2 DERA PDIA4 MCM8 GMPS POMP TCF19 HNRNPU SOD1 PDCD5 CEP78 CD82 SUMO2 COMMD4 IL21R CCT6A CCDC167 HNRNPD CMC2 ATAD5 PLK4 EXOSC9 TMEM14A CYB5B IFITM1 SNRPA NHP2 C1orf162 BIRC3 COPZ1 DBI RPL18A PTMS COX17 YEATS4 HSD17B10 ERH PCBP2 ARHGAP11B RAD21 DYNLL1 PRPF19 FCMR CCDC34 NDUFA1 NUP85 LRRFIP1 H4C8 CYB561A3 CHMP1B LMNB1 PBXIP1 CCR8 TMUB1 GPAA1 SDC4 ACTR1A RPS25 NHERF1 COX6A1 H2AZ2 KNL1 MRPS15 RBX1 ODC1 HSP90B1 NEDD8 CENPE GNB2 CLTA NUDCD2 H2AC11 PMAIP1 PPP2R1A HTATSF1 DDX24 POLE3 PCBP1 RAB11A CD69 HLA-B DEPDC1B PPM1G DHX9 COTL1 ELF1 CYB5A ETS1 LPAR6 NINJ2 PLK1 RPL37A CDC6 POLR2K LY9 PFDN2 TFRC CD59 MMADHC KXD1 OASL CKAP2 YPEL5 SUB1 RHOA SLC25A3 DHX15 TRABD2A LSM7 EIF3I CDKN1B WDR83OS ATAD2 RPL14 MAZ NFYC ESYT1 PSMB3 ANKRD12 RBM3 ZCRB1 IL7R INPP4B ITGAE SLC25A39 H1-4 KPNA2 DUSP4 PIN1 CAPZA1 NCAPH2 RPL10A CD38 CENPL RFWD3 KHDRBS1 RPS15 IDH2 AK2 SSBP1 TOPBP1 FAS IL16 CBX5 HSPA8 FKBP3 CNN2 FERMT3 TMEM160 POLR2H UQCRC1 NAP1L4 RPS6 RFC2 RPL6 TSPYL1 GPX1 PDS5B SYNCRIP SNRPE GNB1 CENPK CDKN2C USP1 BAK1 HNRNPAB GINS4 GPR171 CD74 THRAP3 COX7B NCAPD3 SNRPD1 HMGN1 DDOST NPDC1 HSPA14 RPS28 EXO1 SH2D2A PSMA3 HP1BP3 ELAVL1 PNRC1 SEPTIN1 HNRNPLL EIF3A EIF3E TPT1 CENPO FIRRM EMP3 MACROH2A1 RPS23 RPL28 CHEK1 BLOC1S1 ORC6 DPP3 TCF7 GPI STAT1 EEF1D NAA20 LEPROTL1 SELL GABARAP CAPZB H1-5 KIF15 UBE2L6 RPL26 CD37 TMEM50A RPL13 IFI27L1 RER1 RANBP1 NUDC NAMPT CCNF TMEM106C PRDX6 PFKP COXFA4 NDUFV2 SSNA1 SPTSSA SPTBN1 PTTG1 SNRPF TAF15 TSC22D3 RPL34 MCM3 RPL21 LASP1 CDC37 NME1 GGH BACC1 STMN1 CALM3 ATP5F1C CHAF1B NCAPG2 CCNA2 ATP5PF PPA1 SELENOH MRPL18 SC5D PPP1R2 RPL9 COX5A HSPA9 C1QBP PSMB9 TKT CDK2AP2 SRSF5 TPM4 SELENOM PSMB2 BAZ1B PLP2 CASP3 FANCA EBI3 MESD ATP5PB BST2 RNF167 GPS1 HSPA1A HTRA2 GTF3C6 IL2RG TIMM8B MRPL52 CENPW TAGAP CTSC CD96 WARS1 AHSA1 SLC1A4 SRA1 DNPH1 PRDX5 HNRNPA3 AP2M1 H2BC12 ATP2A3 NEK2 EBNA1BP2 TRAT1 RPL39 PRKDC STOML2 RPS15A EIF2S2 HNRNPK RCC1 NDUFB10 LTB ATP5F1D SERF2 CDCA7L SPN SFT2D1 ICAM2 GOT2 SMC3 EPSTI1 SNX5 MRPL28 H3C2 FYB1 NUDT5 RPS3 TIMM13 PARP8 BSG BAG6 SLC25A5 PPP5C HNRNPM ATP5F1B RESF1 RHOG ZNF207 FH VBP1 CARHSP1 ITM2B NDUFV1 PDIA6 NIBAN1 ATP5F1A GNG2 NDC80 TMEM14B LGALS3 DCK NDUFB3 CCT2 PSMC4 PRDX1 NDUFB4 PRELID1 SRPK1 GRB2 ITGB3BP HINT2 RPS9 ARF1 RPA2 XRCC6 SNRPB RNH1 ATP5MK RPS29 RPL3 IL1R2 NDUFAB1 UQCRH RPL41 EIF4E SERBP1 SSRP1 PSMC3 NAP1L1 UQCRQ DOCK2 MLH1 H1-2 TNFSF8 MRPL20 KNTC1 MZT2B DBF4 CCNE2 GCC2 DDX5 ELOC CEP128 NDUFS7 RPL38 HINT1 POLQ GAPDH PCNA ELOVL1 CH25H DUSP1 RAB5IF BRK1 PRDX3 UBE2S AIP COMMD6 NUP50 NDUFS8 CPAP NONO MRPL41 FAU TXNDC17 ENSA ENO1 TPR CALM2 ATP6V0B IFI27L2 RRM1 SEC11C C12orf57 CDCA3 SF3B2 SIT1 CTNNAL1 AKR7A2 PSMB1 ANAPC15 HMGN2 ATM RPL12 GSTP1 TRIP13 YWHAB LDHA RDX KLRB1 MKI67 OSTC TUBB4B IFI35 GIMAP4 SKA2 NUP37 ETV7 GBP1 CDKN2A ATP6V1G1 ZYX TOMM5 PRIM2 H4C2 RPL31 CENPQ TPGS2 TFDP1 ETFB CACYBP ZBED2 CEP295 EVI2A PLAAT4 FOXM1 CIT COX8A POLE2 SF3A2 MIS18BP1 ACTG1 HIRIP3 PSMG2 TRNAU1AP RPL22 MELK CTSB H2AC16 MRTO4 H3C7 RSL1D1 MRPL17 DCPS ZBTB20 CCT3 DSN1 FEN1 SLIRP MSH6 MCM7 HNRNPR FANCI PLGRKT PSMA4 APOBEC3B LY6E SPC24 CDC123 CD70 TDP1 MYO1G HSP90AB1 TAP1 PA2G4 H2AC4 U2AF2 CYTIP LAG3 AKR1B1 AKR1A1 SNRPN GBP4 YWHAQ MRPL57 ARL6IP6 IL32 OIP5 SRSF10 RAD54L LSM6 PPP1R18 H2AZ1 FUBP1 MAGOH SPCS2 CCT5 SAMHD1 MMS22L TUBG1 RPL22L1 BATF RPN1 RPL32 DNAJC1 UBE2N TMEM167A PPP4C RPN2 TCEA1 HLA-DPA1 SMS LSM4 CDC42SE1 SUPT16H RAD51 ABHD14B HLA-DQB1 PSMA6 HJURP ATP5PD ESCO2 ENTPD1 ELOVL5 MICB VOPP1 SRP14 SNRPG PTBP1 MOB1A UBE2C SF3B4 CD99 TYMS FANCD2 CIAO2A NDUFA6 RPL36A COA3 H4C3 DCXR TPRKB POP4 SH3BGRL3 PHF5A GZMB SRSF9 HAT1 TXNRD1 ELOB ANXA2R LAP3 PCMT1 CST7 TRIM69 RFC1 CEP55 H2BC18 H2AC8 POLR2E RPS12 SERINC1 MRPL47 MCM10 TSPYL2 ILF3 ARL6IP1 CYB5R3 CANX STIL PRDX4 ANXA1 RAD51AP1 CDC25B RPS27 MCM4 RBM17 TTK SIVA1 JPT1 ITK SLFN5 HSPA1B PSMB5 KIF11 BRD7 DEPDC1 HDLBP RTRAF HDAC1 H2AC17 C12orf75 KIF2C NCAPH HSPD1 RPS7 RBPJ CDCA2 UQCRB UQCC2 CCDC18 RPL36 TARS1 RBBP7 CELF2 HNRNPH3 RAB27A H4C4 CENPF ANAPC11 RPA1 ZBTB16 H3C3 SUMO1 PRPF40A RPS10 PIM3 NEIL3 TMEM63A SCML1 LBR SDF2L1 POP7 RNF125 NABP2 CDT1 MZT1 KIF20B PNP SF3B3 GSS RBM42 RPL18 TMEM109 SURF4 LGALS1 DGKA PHF1 NCAPG MAPRE1 TNFRSF4 RPL24 PUF60 ARPC5L ITGA4 MRPL16 PSMC2 CDC45 MAP2K3 MT-ND2 ADH5 MRPL27 HMMR RPL39L PSMB7 RPS21 TOR3A ENY2 SAC3D1 HLA-DRA NDUFB6 MRPL14 CDK1 PSMA7 LRR1 HNRNPA2B1 POLR2G ADA NOP53 PRR11 MAML2 PBK ATP1B3 FANCG SNX1 RFC4 SLC20A1 CAPRIN1 CORO1B PTGES3 POLR3K RPLP2 APOBEC3C RNASEH2C CHAF1A PNISR KLHL24 DIAPH3 SNX10 TBCB JUNB SET ARF5 CBX1 CXCL13 SEC61B SRSF3 HLA-DRB1 PDIA3 RALY ACTL6A TRAPPC1 MPDU1 MRPS12 NDUFS3 HCLS1 LYPLA1 COPS3 CYBC1 PPP1CC AURKAIP1 S100A10 NOSIP MRPS34 DNAJC9 NDUFB1 MAP4 MAL RFC5 SKA1 CTPS1 TWF2 PARPBP DECR1 RUVBL2 NUSAP1 SEPTIN7 ROCK1 ACOT7 FDFT1 TPX2 GEN1 DNA2 RHNO1 BRCA1 ZNF706 ITGB1BP1 ZNF331 PSMD11 RIC3 HNRNPC RBBP8 GNG5 RPS4X FLII H1-3 CYRIB MAP4K1 SMC1A PAFAH1B3 SPC25 KLRG1 TTF2 EIF1 COX6B1 RSRP1 ACTR3 MIEN1 HELLS NUDT21 PGAM1 TROAP CHCHD2 RPL29 MSN MEA1 MAD2L1 ADSL MAGOHB KIF18A IFI16 BANF1 H3C8 TOP1 HSPE1 SASH3 TUBA1B ARHGDIA SBDS HCST ANXA6 TXN2 CBX3 TIMM23 IMMT COA6 TRIR HLA-C CIAO2B CALR MRPL51 CEP152 HLA-DMA TRIM22 TYMP MPHOSPH9 CFL1 CIP2A RAB8A FLNA RNASEH2B CCNB1 VPS29 ARHGDIB FTL BOLA3 XPO1 YIF1B ZWINT RPS5 CKAP2L CITED2 NKG7 RRP7A H3C10 PRDX2 CD55 VPS25 PPP4R2 CDCA5 NOP10 VRK1 RPL13A EIF4G2 TCP1 PKMYT1 DHFR ILK MDH2 NDUFC1 TNFRSF1B TUBA1C E2F8 NSD2 BCL2L12 TXN GUSB CXCR4 ETFA RBBP4 HLA-DQA1 RAN YWHAE ANXA5 NAA38 LAGE3 RNASEH2A TMX1 HLA-DPB1 PSMC1 UBXN4 S100A4 PSMD2 RIF1 UBR7 PDZD11 DCTN2 ARPC1B CCR7 ACADVL SLC1A5 LCP1 KIF22 HNRNPA0 YBX1 EEF1A1 SRGN RPL27 HPF1 CDK4 OAZ1 TUFM MRPL22 MX2 NDUFS6 ACTN4 ALDOA CDCA8 CD40LG DENND2D GNAI2 H4C6 CLSPN ATXN7 MCUR1 VAMP2 ARPC5 ODF2 FOS TMEM243 H2BC11 NMI CNTRL THOC7 EIF2S1 H3-3A DYNC2I2 CEMIP2 CCND2 TUBB H2BC14 TXNIP POLA1 CKS1B H2BC21 ZWILCH SF3B6 EIF4B CENPN SLC29A1 PSMB8 GLO1 CENPU GSTO1 RPL7A NUTF2 IL2RA SKA3 FIGNL1 RPS18 TEX30 GMNN RPL5 AIFM1 EEF2 RNF213 H2AC12 ZFP36L2 UQCR10 ARPP19 MND1 NUP107 POC1A ITM2A PDCD4 EIF6 CENPP LSM2 ADRM1 CLK1 ALDH16A1 FXYD5 HADH HLA-DRB5 LSM5 KPNB1 PPIB SPCS3 NDUFA2 DDX11 PSMB10 LDLRAP1 UCP2 GGCT PPIA UBE2A HDAC2 GTSE1 RNPS1 PPP2CA VSIR CD151 CDCA7 MCM2 PTGER4 HMGA1 DCTN3 SNRPD3 TMPO SHMT1 NACA RIPOR2 GRSF1 S100A6 GIMAP7 BUB3 PHF19 GBP2 RBMS1 KIF14 ANP32A MTFR2 BUD31 TADA3 HNRNPUL1 ATG3 PSME2 DTL DNAJC8 TAGLN2 NUP62 TIMM17A FKBP1A LIG1 CDKN3 TIMM10 RPL8 RHEB MT-ND3 LTA NUCLEOLIN RPS11 FBXO5 PFKL AURKA DDB2 TNIP1 KGD4 PSMD9 ACP1 PHB2 OLA1 RAD51C RAC1 PLAC8 MTHFD1 ILF2 CDK2 CCNB2 CD79A EVL DEK SEC13 MRPL11 NDUFB11 ACAP1 H2AX RPL36AL RPL26L1 PARK7 CKLF GTF2A2 RPLP0 ARHGAP11A TOX2 ATP5F1E PCNT ATP5MG SNRPC ABCF1 BARD1 HLA-E RPL17 SEC61G NASP TMBIM6 SGO1 NME2 UBA1 NDUFB2 PHB1 SRSF1 PSMD8 SCLT1 ZDHHC12 HDIP1 LMAN1 CKAP5 RPL37 VDAC3 MYL6B TC2N LRRC59 CCT7 RIC8A CSRP1 RECQL GNAI3 RPA3 PKM GART SPAG5 IFT25 KIF4A LSM3 HDGF ARPC2 ANP32E PHPT1 FABP5 KIF5B SPATS2L MPHOSPH8 CREM CTLA4 CENPA HSPA4 MT2A SFPQ HAUS1 KIF18B SRP9 EIF4A2 NRM TRMT112 SMC2 GALM HNRNPA1 INCENP SRSF2 KLF6 PRMT1 ATOX1 EIF4H MRPS6 RANGAP1 IMPDH2 CCNH CENPH DCTPP1 CHCHD1 ATP5MC3 ATP5IF1 STIP1 BRCA2 TESPA1 GINS2 PAICS TNIP2 RPS4Y1 P4HB DSCC1 H2AC13 POLR2L RPS26 TMED9 CDCA4 MRPL4 ARPC3 CHD4 CCT4 SHMT2 UBA52 MPC2 POLD2 ATF3 MDH1 CCDC124 COX16 SELENOT RPS16 H2AC14 H2BC9 PPIF CCAR1 NUDT1 PSMD1 TOB1 SAE1 SOCS3 VIM FYN COMT WDHD1 RBM8A SNRNP25 ANXA2 ACAA2 LMCD1 HPRT1 SMARCE1 LAMTOR2 EBP ABLIM1 PIK3R1 ANXA11 IFI6 OXCT1 RPS20 MAD2L2 H2AC20 RPL23 UBE2D2 COX7A2 COPE EXOSC8 OXNAD1 CSE1L LMF2 EFHD2 RPS19 NOP56 DLGAP5 SRSF4 ACYP1 UBE2I PFDN5 FOSB CDC42 RUVBL1 MYL6 CNOT6L PSMD14 SGO2 COX5B STK4 PIMREG EIF4G1 SSR3 MT-ND4 RPS14 PPDPF BZW1 SZRD1 EZR CD48 USP15 PFN1 YWHAZ SLC43A3 NUCKS1 MIF CENPM TMEM258 RPS13 MGAT4A MTCH2 PSMD7 NDUFS5 ORC1 BTG1 RACGAP1 KNSTRN RAB1B SEC61A1 DCAF7 GHITM ANP32B H2BC15 GLRX3 PGK1 CREBRF RPS27L KLF2 LAT EWSR1 NR4A2 DNMT1 MCM5 PTPN7 PSMD3 H2AC21 HIKESHI ASB2 DBNL RPS3A CSK HAUS4 MTHFD2 DNAJC15 GPR183 ASF1B DUT MRPL37 TPI1 SLC2A3 RPL23A PSMA2 PPP1CA CTSH IFNG SCML4 MT-CO2 EIF5A MXD3 TESC PSMC5 ASPM MYBL2 CD79B CRIP1 FAM111A UBE2T SHCBP1 ACTR2 RPS27A BLM WDR1 UBA2 SEC62 POLD1 NDUFA12 THOC3 RMI2 DTYMK SHKBP1 IPCEF1 SMC4 HAVCR2 CISD2 BUB1B BTG2 RPS8 PSMA5 C21orf58 HSBP1 RACK1 TOMM7 RTN3 PCLAF RPS17 UHRF1 GUK1 N4BP2L2 AP2S1 AREG RPL10 SPDL1 COX6C MT1E FIBP SEPTIN11 CCT8 RAD23A VDAC1 TALDO1 SMARCB1 SEC11A MX1 LEF1 DAZAP1 TLN1
Column: 41467_2026_76101_MOESM3_ESM.xlsx-State-MKI67-gene

Genes (227): RNF213 MT-ATP6 ISG15 PHF11 IRF7 HLA-DPA1 ICOS PCBP1 STAT2 MT-ND3 COX5A PNPT1 IFIT3 PTPRCAP RPS20 EIF2AK2 HM13 DDX60 RPL7 IFITM2 CARD16 IFI35 TNFAIP3 BTG3 H3-3B RGS1 PSMB8 TRAFD1 SLA2 NAPA RPS5 RPL4 PSMA6 TMSB10 KPNB1 PCBP2 OAS1 TANK ZFP36 SP140 PRKD2 ODF2L TSC22D3 RPS18 IRF1 USP18 IDH2 ADAR TIGIT IFI16 TNFSF10 DYNLT1 MT-ND2 LPIN2 ISG20 CASP1 STAT1 GNG5 MT-CO3 PMAIP1 IFIT1 TRIM21 IFI44L RPS6 MT-ND1 CD164 SLFN5 OASL SUB1 MT-ND4 IFITM3 HSP90AA1 ATP6V0C DUSP4 DHX58 CHST12 MX2 MAT2B PPM1K WIPF1 GCNT1 NT5C3A HLA-E AZI2 RAC2 RIGI RPL31 TRIM38 DNAJB1 TYMP XRN1 PHLDA1 TMEM50A CD38 DRAP1 CD74 IFITM1 CASP4 RSAD2 TAP1 CTSS PLAAT4 TRANK1 SMCHD1 STX17 PSMB9 GBP5 RPL27A GALM SAT1 HLA-B SAMD9L PML SNX6 DAPP1 SHFL BCL2L14 PARP9 IRF2 LGALS9 IFI6 UBE2L6 ACP5 LY6E N4BP1 MX1 HLA-DRB1 B2M TMX1 LSP1 RPS3A RPS17 WDFY1 DNAJA1 XAF1 CACYBP VAMP5 PSME2 S100A11 MYD88 DDX60L IFIH1 TXK CD48 HERC6 BATF SAMD9 IRF9 PSME1 ZBP1 CNP MT2A OAS2 NUB1 TAPBP HSH2D RPL13A HELZ2 PARP10 SHISA5 OAS3 HLA-A EPSTI1 PARP12 CAPN2 OPTN PSMB10 MT-CYB PSMA5 MT-ND5 IFIT5 CMPK2 HLA-C TRIM69 FOXP3 SP100 GBP1 ERAP2 TNFSF13B ALOX5AP RBCK1 IFIT2 PALM2AKAP2 GBP2 SPATS2L HSPA8 SERPINB1 SQSTM1 CXCR3 LAMP3 TMEM140 ETV7 TNFRSF14 MOV10 HSPA1A PLSCR1 CREM SH3BGRL IFI27 LGALS3BP LAP3 TCF7 TRIM22 ZNFX1 APOL6 CFLAR RPS2 KLF6 BST2 NMI STMN1 MYL12A HERC5 RPL23 CHMP5 HSPA1B PIM2 CTSC GBP4 RTP4 RPL3 SP110 PARP14 IFI44 DTX3L RPL21 SAMHD1
Column: 41467_2026_76101_MOESM3_ESM.xlsx-State-IFN-gene

Genes (380): NR2F1 PMAIP1 POU2F2 SP6 GZMA STAT6 PRF1 NFKB2 CXCL13 CD200 ALOX5AP ETS1 EOMES RPS13 MKI67 RPL32 HLA-DRB5 FCGR3A RPL9 SH3BGRL3 JUN SLC2A3 EIF2AK2 GLI3 GBP2 RSAD2 ACP5 ENO1 CD274 LIMS1 FYB1 XAF1 NR3C1 NFYA HSPB1 STAT1 GBP5 ITM2A YWHAQ RBPJ RPL21 YPEL5 KLRD1 EEF1B2 CXCR4 SYNGR2 SESN1 NFE2L2 GZMB UGP2 PIM3 STAT3 STMN1 TYROBP CARD16 ELK4 MT2A SP4 LY6E C1orf162 ERF APOBEC3G RPL7 CCL3 BHLHE40 MAGEH1 CACYBP ETV5 TXNIP PFN1 TOP2A CXCR5 IL21R IRF1 NFYB RUNX2 ABLIM1 GPR171 RPS12 CLEC2B RORC CDKN1A NFKBIA NR2C2 MTHFD2 ID2 HSPH1 CD3E JUNB HLA-DPA1 HMGB2 S1PR1 HSPA1A TNFRSF1B CENPF IL2RA PCNA IFI44L FKBP11 HPGD IFIT3 RELB NR2F2 BTLA HSPA8 LRRC8D MAL CTSC JUND SERPINH1 MCL1 RPL12 DNAJB4 RGS2 PLAC8 BCL11B RPL13 RNF19A NAP1L4 RUNX1 UBE2L6 RTKN2 RPL13A FOXD1 RRM2 CST7 RPS6 FOSB FOSL2 ZCCHC12 CPM ICAM1 BACH1 ISG15 TBX21 GLUL RPL31 GAPDH ZFP36 THADA DTHD1 EBI3 CCR7 ICOS TIGIT GABPA LYAR MX2 LRRC32 RPS14 ICA1 HSPA2 NFKBIZ CAPG ZEB2 HLA-DRA PTTG1 CMC1 FKBP5 PARP8 SC5D MYO7A CCL1 RARA TCF7L2 SOCS1 FOS GZMH IL21 RPS3A RPL38 ITGAE SIX5 HSPA1B IFI6 TIAM1 CD44 BCL6 CD7 KLF6 RPL27A SYNE2 UBE2C OAS1 BATF RPS29 ISG20 ARID3A H1-5 KLF2 CTSW AREG FABP5 MEF2A RPS5 IL2RB TNFSF9 ZFAND2A CD226 IRF3 ID3 PRDM1 NFKB1 NR1D1 GABARAP KLRF1 MT-ND4L PGAM1 RPS18 RPL36 CBLB HSP90AA1 ETV7 CRTAM ENTPD1 HSPD1 NR4A1 CCDC85C FGFBP2 RPS2 PMCH VDR TGIF1 FCER1G CD74 MX1 HMGA1 GIMAP7 RPS23 IKZF2 TUBB TNF CCL5 ZNF331 IL10 IFIT1 TCF7L1 CXCR3 TCF3 HLA-DQB1 GZMK IGFLR1 H4C3 ERN1 POU2F1 CD69 RPL34 NFIX ZNF683 SMCHD1 HOOK2 ESRRA MYH9 MEF2D IL32 TNFRSF18 HIVEP1 MT-ND6 TPI1 HOPX TOB1 SMAD4 FAAH2 HSPE1 LTB TOX2 TCF7 NOSIP FOSL1 REL H2AZ1 CXCR6 EHF PGM2L1 LMO2 HMGN2 IFITM1 SMARCC1 RORA FOXP3 TUBA1B PDCD1 CD28 HSPA6 TNFRSF4 TNFSF8 HLA-DRB1 RNF213 KLF12 IFNG PLEK NR4A2 SRGN CTCF NR4A3 THEMIS HIVEP3 MAF CIC TLE5 NFE2L1 RORB SAMD9L IFI27 CCL4 GPR183 IRF9 TNFRSF9 DDX17 IKZF3 S100A4 MT-ATP8 SH2D2A THY1 MAFK KLRG1 ZNF281 PPP1R15A JDP2 IL2 RPS17 H1-4 IL1R2 DUSP2 CTLA4 LEF1 NFYC CD55 KLRB1 UCP2 ANXA1 OASL MEF2C CFLAR TYMS IL6ST CH25H CCR8 IL10RA STAT5A NUSAP1 DNAJB1 FLI1 RGS1 NFE2L3 NMB TNFAIP3 NR1D2 CCL4L2 GNLY PTGDS TOX MAFB IL17A IRF5 RPS20 PKM AIF1 KLF11 IRF4 ELK1 IL7R LGALS1 XCL1 RPL36A DUSP1 SELL MCM7 GLIPR1 DUSP4 TRAT1 SAT1 MAFF NKG7 DNAJA1 HLA-DPB1 CD27 KLF3 CD40LG NFATC2
Column: 41467_2026_76101_MOESM3_ESM.xlsx-FoldChange_matrix-Column1; 41467_2026_76101_MOESM3_ESM.xlsx-adjPvalue_matrix-Column1

Genes (98): NABP1 HPGD RTKN2 SNX9 ICAM2 FAM184A FAAH2 FBLN7 GNG8 IKZF2 DUSP10 BEX3 PABIR3 IL1R1 PKIA LGMN TNIK CXCR6 MAGEH1 CORO1B PFKFB3 PRDM1 IL1R2 ANKRD12 BCL2L11 UGP2 S100A4 TNFRSF4 SOX4 TRAF1 CCR8 SAMSN1 ENTPD1 GPCPD1 CD28 SLAMF1 GCNT1 HOXB2 CD177 FOXP1 CD27 TNFRSF9 SESN3 TBC1D4 LRRC32 CRADD FRMD4B CTLA4 F5 TIGIT FOXP3 CTSC GLRX ICA1 ICOS ATP1B1 SETD7 BATF CARD16 IL2RA FAS CCDC141 LTB TTN IL6ST THADA SAMHD1 YPEL2 PMCH RBKS ZC2HC1A CD7 CD70 GBP5 WDR74 ZC3H12D CD4 IPCEF1 RORA IL6R CCR6 LAYN CCR4 RGS1 MAST4 PIM2 TSPYL2 CCNG2 ADTRP STING1 SELL FCMR ARID5B LEF1 TIAM1 LAIR2 TNFRSF18 GEM
Column: 41467_2026_76101_MOESM4_ESM.xlsx-signatures-Supplentary_Data_2_scRNAseq_associated_signatures

Genes (39): FOXP3 TNFRSF18 BATF SH2D2A DUSP4 IL2RB LAYN CST7 ICOS CCND2 CXCR6 CD82 IL2RA COX5A PHTF2 IFI6 IL1R2 CTLA4 PKM STAT3 DNPH1 BST2 IFI35 TYMP FKBP1A TPI1 CXCR3 CCR8 GALM MAGEH1 APOBEC3C TNFRSF9 SDC4 IGFLR1 RHOC CTSC COMMD3 TNFRSF4 SLAMF1
Column: 41467_2026_76101_MOESM4_ESM.xlsx-signatures-Unnamed_1

Genes (196): RAP1A TPR MAGEH1 CCR4 TRIB2 FAS CFLAR STAT3 ATP1B1 PHACTR2 MIIP CD79B PKM ICOS INPP1 DUSP2 DUSP1 TNFRSF25 TENT5C RPS27L BIRC3 NDUFV2 IGFLR1 VMP1 ENO1 TNFRSF14 HDAC7 MAP2K3 SAMSN1 SYNGR2 BATF NAMPT CXCR6 PSAP SPOCK2 SFT2D1 CD82 UBE2B ATOX1 NFKBIZ RTKN2 CD44 LTB FURIN ZC3H7A ACP5 TIGIT TFRC SNX9 NFKBIA CD27 NDFIP1 TBC1D4 CREM ARL6IP5 TSPAN5 ADTRP CSF1 GPR183 SH3BGRL SELL ARID5B SLA ZBTB38 LTA IFI6 PHLDA1 IL6ST CMTM6 SOD1 CDKN1B IL21R TLK1 NCF4 UCP2 RAB11FIP1 ENTPD1 GLRX KCNN4 CTSA TNFAIP3 HSPA1A PELI1 FCMR TNFRSF4 NPC2 LMBRD1 GK PCED1B ANKRD10 IL12RB1 IL1R2 TPP1 CORO1B ADI1 AQP3 GTF3C6 ATP2B4 CD59 CALM3 PRDX1 ADK S100A4 CASP1 NINJ2 CD74 RORA POU2F2 USP15 GBP2 SH2D2A NABP1 RHOG BTG1 RAB10 NINJ1 SDF4 TNIK RELB GBP4 KDM5B SAMHD1 SAT1 PBXIP1 RGS1 SMAP2 EPSTI1 ELOVL5 RNF213 PRDX2 SYNE2 SOCS3 FOXP3 ICAM2 THEM4 PRDM1 IL6R FOXP1 ISG20 ZNRF1 REXO2 STING1 ICA1 TNIP3 PMVK CCM2 CD4 FBLN7 MAF PIM3 IL2RA CCR6 MAL CARD16 DUSP4 TNFRSF18 TNIP1 HOXB2 JUNB PHTF2 GPX1 DDIT4 IL18R1 TRAF1 PBX4 TYMP SIRPG MT2A MAST4 PIM2 SLAMF1 IL10RA IL2RB SATB1 YWHAB ADAM10 TNFRSF1B HNRNPLL IKZF2 GOLGA8B CTSC TSC22D3 GLCCI1 BTG3 GALM F5 UGP2 CD28 GBP5 KDSR PDE4B CTLA4 CACYBP DNPH1 MAT2B CTSB
Column: 41467_2026_76101_MOESM4_ESM.xlsx-signatures-Unnamed_2

Genes (19): CXCR4 ANXA1 PTGER2 CD40LG PABPC1 EEF1B2 CD55 TPT1 ZFP36L2 CCR7 KLF2 IL7R TCF7 EEF1A1 GPR183 KLF3 AREG S1PR1 PLAC8
Column: 41467_2026_76101_MOESM4_ESM.xlsx-signatures-Unnamed_4

Genes (164): SERINC5 RPL36A NOSIP RPL30 BACH2 RPS8 AIF1 TMEM204 RPS25 RPS13 RPLP0 PLEKHB1 RPS27A RPS12 RPS9 TXNIP RPL38 PASK RPS15A TMIGD2 RASGRP2 SCML1 RPS7 EEF1A1 APBA2 CCR7 GIMAP5 RPL10 RPL34 RPL36 CAMK4 S1PR1 RPS23 LDHB RPL37 NUAK2 EEF1B2 SLC40A1 AK5 BEX2 RPS21 LDLRAP1 RPS15 RPL22 FHIT RPL27 RIC3 TCEA3 TMEM45B RPL39 RPL11 RPS3 GIMAP1 PRKCA LMO7 TRABD2A SPINT2 RPS28 RPL6 LPAR6 RPL37A GIMAP4 RPS16 KLF2 RPS19 CMTM8 TSHZ2 ATM RPL31 RPS6 C1orf162 RPS4X RPL7 GIMAP7 RPS20 NELL2 FAU RPL7A RPL35A SATB1 RPL29 RGMB FOXP1 ARMH1 PFDN5 RPS27 EEF1G FBLN5 CD55 SORL1 RPL13 RPL10A RPL21 RPLP1 IGF1R TPT1 SCML4 RPL32 GPA33 MAL RPL8 RPL14 ANK3 TXK RPL4 KLF3 VIPR1 SH3YL1 LYPD3 RPS29 RPL12 MGAT4A RPL18A RPL27A UBA52 SELL TAF4B PLAC8 RNF144A TC2N PCSK5 PABPC1 RPL19 RPL35 RPS2 ITGA6 RPS5 ABLIM1 MYC SULT1B1 EEF1D EDAR RPL23A RPS14 RPS17 ACTN1 FAM153A RPL3 EIF3E TOMM7 SESN3 NACA RPL17 RPSA RPL26 RPL9 ANKRD55 NOG RPS18 RPS3A RPL28 RPS10 CD40LG RPLP2 RPL24 RPL41 RPL18 IL7R LEF1 RPL13A TCF7 RPL5 GCSAM RPS11
Column: 41467_2026_76101_MOESM4_ESM.xlsx-signatures-Unnamed_5

Genes (49): GPR183 MBP GIMAP7 RPS12 RPS13 EEF1B2 RPL30 PLAC8 TCF7 CCR7 ANXA1 PASK RNF125 PGAP1 MYC PTGER2 SH3YL1 SOCS3 NOP53 SARAF RPS3A MCUB PABPC1 SPINT2 SLC2A3 LEF1 SELL PTGER4 RPL3 EEF1A1 CMTM8 CD55 LSR PRXL2C ARID5A BEX2 GIMAP5 SNAPC1 C1orf162 AP3M2 KLF3 RPL10 KLF2 SESN3 RPL9 RPL21 RASGRP2 SC5D RPS5
Column: 41467_2026_76101_MOESM4_ESM.xlsx-signatures-Unnamed_6

Genes (92): RORA SCML4 PTGER4 TUBA1A TTC39C RBMS1 EMP3 TSC22D3 GLIPR1 AQP3 DYNLT3 EGR1 LTB ERN1 TRADD ARHGAP15 NFKBIA FKBP11 BTG2 TXNIP DNAJB1 PLAC8 FLT3LG AHNAK XBP1 IER2 PLP2 NFKBIZ SATB1 PPP1R15A S100A4 THEM4 TNFAIP3 BTG1 ZFP36L2 MGAT4A TNF STING1 PNP NR4A2 RGCC JUNB S100A11 JUN NCF1 CXCR4 FXYD5 RPL36A TUBB4B TAGAP PPP1R10 GIMAP4 WDR74 SORL1 FOSB SLC2A3 SRSF7 KLF6 CD69 IFITM2 ICAM2 TC2N NR4A1 PTGER2 IL7R IFITM1 RPL38 GIMAP5 SAMSN1 TIMP1 DUSP2 LGALS3 ZFP36 EEF1B2 DUSP1 CD48 CD40LG CCR6 VIM IFNGR1 S100A10 H2AX NOSIP DDIT4 ANXA1 FOS CITED2 GADD45B TENT5C GPR183 LEPROTL1 HSPA1B
Column: 41467_2026_76101_MOESM4_ESM.xlsx-signatures-Unnamed_7

Genes (37): GLUL TSPAN2 EEIG1 TNFSF14 PERP ANXA2 CMTM7 MBP GPR183 DKK3 P2RY8 ITGA5 LGALS3 GZMM AUTS2 IL7R MATK PIK3R1 ANTXR2 TRMO AOAH IFIT2 GPR171 AIM2 MCUB CD300A S1PR1 GYG1 S100A10 ANXA1 FRMD4B C1orf21 SATB1 EPHA4 HLA-DQA2 TCF7 SAMD3
Column: 41467_2026_76101_MOESM4_ESM.xlsx-signatures-Unnamed_8

Genes (30): CCL4 IL18RAP IL7R CD40LG ITGA1 IFNGR1 ZFP36 HOPX IFNG GZMK PTGER4 CXCR4 XCL2 XCL1 CD69 NR4A2 GZMM CCL5 ID2 BHLHE40 GLUL ALOX5AP ZFP36L2 ANXA1 GZMA GZMH CD99 PARP8 CLU CD44
Column: 41467_2026_76101_MOESM4_ESM.xlsx-signatures-Unnamed_9

Genes (23): TNF CCL3 CCL20 CCL4 IFNG IL23A IL12A TLR4 IL2 GZMK FASLG IL1A GZMH GZMA CD8A GZMB IL17A CCL2 TBX21 PTGS2 IL6 IL1B PRF1
Column: 41467_2026_76101_MOESM4_ESM.xlsx-signatures-Unnamed_10

Genes (74): LCP2 GIMAP4 EVL DENND2D CKLF LIME1 EMP3 CISH RAC2 THEMIS B2M HSPA6 PLEKHF1 GLIPR2 PTGDR TNF CORO1A PPP1R18 GIMAP7 CD244 PDLIM2 CD52 GZMH TRAF3IP3 RGS19 PFN1 TMSB10 CSK HCST ACTG1 PTPRCAP MYL12A SH3BP1 CD2 IFNG ZNF683 LY6E CLIC1 NKG7 ZYX SAMD3 S100A4 SASH3 RCSD1 IL32 EGR1 LAT LGALS1 CD99 FCRL6 GSTK1 TBC1D10C CCL5 PTPN6 PYCARD MYO1F GZMA ACAP1 SH2D3C ACTB PSMB9 TXNIP GIMAP6 HSPA1A CTSW TMSB4X CYTH4 SIT1 GIMAP1 SH3BGRL3 S100A6 CALHM2 HSPA1B AGTRAP
Column: 41467_2026_76101_MOESM4_ESM.xlsx-signatures-Unnamed_11

Genes (49): HAVCR2 DAPK2 CLIC3 MAP3K8 CCL4 CD63 PDCD1 BHLHE40 CCL3 GDE1 LGALS1 SLF1 CD52 PTMS CXCL13 GZMH NKG7 IFNG F2R NBL1 PRF1 CTSD SYTL2 LAG3 ZEB2 MYO1F KLRD1 CD99 CHST12 CST7 SH3BGRL3 CXCR6 OASL APOBEC3G FGFBP2 CTSW HOPX LMO4 C12orf75 GZMB GNLY CEBPD ITGA1 ALOX5AP SLA2 GZMA CSF2 CCL5 ID2
Column: 41467_2026_76101_MOESM4_ESM.xlsx-signatures-Unnamed_12

Genes (77): LYST ANXA2 CMC1 PRF1 APMAP BTN3A2 PLAAT4 NFATC2 MT2A CXCR4 LIME1 NKG7 HLA-DPA1 PLP2 TC2N LYAR MBP ARPC5L SYNE1 ITGB2 IL10RA CD8A CD8B SAMD3 HLA-DPB1 SLAMF7 GIMAP5 GZMH CD74 TRAT1 CCL5 C12orf75 EMP3 CLEC2B CST7 HLA-DRA HLA-F GZMM CTSW FLNA CXCR3 PYHIN1 CLDND1 CCL4 CD44 TPST2 HLA-DRB1 CD27 GZMK LITAF BTN3A1 IFITM1 KLF6 PSMB9 RIPOR2 KLRG1 HLA-DQB1 IFNGR1 APOBEC3G ATM GIMAP7 ARL4C HLA-DRB5 GIMAP4 HCST AHNAK SH2D1A PLEK AOAH EOMES DUSP2 GZMB F2R HLA-DMA GIMAP1 IRF1 ITM2C
Column: 41467_2026_76101_MOESM4_ESM.xlsx-signatures-Unnamed_13

Genes (406): FAM53B PRF1 MATK TMEM181 NMUR1 POFUT4 LILRB1 SUPT4H1 HCST NDUFB7 SAMD3 LYAR CST3 ATL1 MAPK1 ARPC2 ROPN1L TAOK3 PPP1R18 LAIR2 CLIC3 ZAP70 HLA-E EPHX4 NCALD RPL21 PSTPIP2 FGL2 FCGR3A CD3G RAB11FIP5 MSN TM4SF19 DAB2 GZMA ANXA4 CISD3 TMSB10 CDK2AP2 IQGAP2 FMNL1 CXCR2 RORA ITGB2 USP28 IQSEC1 RPS3A AKNA TSPAN32 SOX13 GLUL PTCH1 FLNA LRRFIP1 LTBP4 ERBB2 TAFA1 SIRT2 CRBN EPB41L4A PTGDS SYNE2 P2RY8 SERPINB6 CYTH4 TPST2 LGR6 CD247 GAB3 CTBP2 TES ITGAL TENT5A CD160 UAP1 CTDSP1 S1PR5 CAPN2 CAST CD320 TFDP2 GNPTAB UPP1 PLEKHF1 GAS7 NHSL2 CCDC88C SYTL1 SLC15A4 RPS6KA1 SPON2 SPN AKR1C3 SASH3 S1PR1 MTPN C1orf21 HLA-B MYO1F TBX21 DRC2 FAM169A MYBL1 NFATC3 PLEKHA1 RPL3 SIGLEC9 DBI NUMBL SLAMF7 SH3BP2 TGFBR3 PALLD EMP3 RNF126 TTC38 IGFBP7 IER2 TMCC3 KLF2 PATL2 ANXA1 SYNE1 P4HB KIR2DL3 COL6A2 TMEM273 LAIR1 ADRB2 LPAR6 DGKD MTSS1 MMP23B GSTP1 TSHZ3 RHBDF2 AGPAT4 RHOBTB3 SELPLG ZNF600 PTPRM IRF1 SLC1A7 PPIA LLGL2 JAKMIP2 EBP RGS3 SH2D1B CYBA SORL1 RAP2A KLRF1 NME8 FGR SH3RF2 MYO1G EFHD2 CX3CR1 RASA3 ARHGAP30 ITGAM RAP2B APMAP UCP2 SUSD1 PLAC8 GSAP SLC44A2 VAV3 MIEN1 SMAGP DHRS7 PDGFD RAB37 KLRD1 CCDC112 ASCL2 BPGM CST7 BTN3A2 ANXA6 ADAMTS1 ARPC4 SMIM14 MOB2 PSAP MCTP2 NCR1 TSPAN2 SIGIRR S1PR4 CMC1 PYROXD2 XPNPEP2 CAP1 SCP2 RGS19 PDGFRB ADD3 NCAM1 NUAK1 CD53 GNG2 PRR5 B2M PLOD1 CD52 ICAM2 CMKLR1 STK38 TFEB CD99 CHST12 LITAF VAMP2 SSBP3 RPS3 PIK3R5 ARL4C FNDC3B GIMAP7 ENPP5 DOK2 ITGA5 MYO6 PTPN12 PTGER2 NKG7 CYRIA ARRB2 NHERF1 GNLY XBP1 CDC42SE1 DGKZ CTSW RNPEPL1 HIVEP3 PPP2R5C SUN2 HLA-C A2M CALM1 RAP1GAP2 TTC16 SH3BP5 SSBP4 MYL12A NRROS AGTRAP RCBTB2 SPTB PRMT2 CERCAM TPM3 PRKCB ZBTB44 PLEK CFL1 KIR3DL2 GLB1L2 TYROBP SETBP1 MYO3B BIN2 C11orf21 CDC25B RASGRP2 CTSC RPL26 KIR2DL1 RNF166 TIPE2 SAMHD1 CLCF1 PTGDR SLCO4C1 FCGR3B ST8SIA6 LPCAT1 TKTL1 CD47 ABHD17A KLF3 JAZF1 SSX2IP KIR3DL1 SBK1 CYFIP2 PPP1CA NPRL2 IFITM2 GTF3C1 ZNF276 PTPN4 ZEB2 CDKN2D FBXW5 SRPK2 LGALS1 CCND3 AGAP1 PDZD4 UBE2F GK5 CACNA2D2 FLOT1 DIP2A SGCD ORAI1 ITGB1 PLEKHG3 MYOM2 DIAPH1 IGF2R DSTN TXNIP RRAS2 ITGA4 ARL5A FCRL3 PTPN18 HOPX ZNF365 ENC1 PTRH1 ARPC5 RPL14 FTL BHLHE40 MOB3A ARPC5L KLRG1 CD244 ABI3 ADAM10 VCL TGFB1 AHNAK FEZ1 LYN AOAH SLC25A20 PYHIN1 ITGB7 CYRIB PXN TGFBR1 TMBIM1 CPT1A OSBPL5 CYTH1 PROK2 NTN4 GZMB GNAL B3GAT1 AGTPBP1 GZMM ENPP4 S100A6 HMGN3 RASSF1 YWHAQ RASSF4 HLA-DPB1 ARHGAP25 FGFBP2 ACTB MLC1 GOLM1 ADAM8 NCR3 C1orf162 PPM1L FCRL6 CEP78 C12orf75 RPL6 MBP RAP1B AXIN1 PAFAH2 S100A10 SH3BGRL3 TLE5 CXCR1 S100A4 SLCO3A1 CCL5 STK10 PRR5L GALNT3 IFITM1 PRSS23 PTPRE GZMH SYNGR1 IL5RA KIF19 CD300A PTP4A2 THEMIS2 PFN1 TCF25
Column: 41467_2026_76101_MOESM4_ESM.xlsx-signatures-Unnamed_14

Genes (49): LPIN2 RBMS1 CXCR6 KLRB1 IL4I1 ZEB2 CD52 S100A4 GZMA COMMD8 GPR65 TSEN54 TMEM167A ALOX5AP ARL3 PDE4D JAML CCR6 CTSH CEBPD MGAT4A LDLRAD4 AGPAT5 LMO4 SYTL2 ANKRD28 FURIN C1GALT1 GNLY RORA LGALS3 ARHGAP18 IL17A RBPJ DAPK2 GYG1 FKBP11 TMIGD2 CA2 PLIN2 SMCO4 ANXA5 CAPG CCNG2 CCL20 PERP CPNE7 TNFSF13B ADA
Column: 41467_2026_76101_MOESM4_ESM.xlsx-signatures-Unnamed_15

Genes (25): FKBP5 IGFL2 PDE7B LIF CPM NMB GNG4 CXCR5 IL21 BTLA RBPJ IL6ST LHFPL6 ITM2A TNFSF8 CXCL13 CD200 TNFSF11 TOX CD40LG TOX2 TSHZ2 IL6R TNFSF4 NR3C1
Column: 41467_2026_76101_MOESM4_ESM.xlsx-signatures-Unnamed_16

Genes (394): RPL7 TSPAN5 APP GDI2 SRGAP3 NDUFB1 SMCO4 NACA BANF1 GOLGA8B NDUFAF3 CXCL13 TAF9B FHIT FAM184A MS4A6A VOPP1 RANGAP1 NUDT21 LAT RPS2 PRDX2 GEM GK RPS3A SH3KBP1 RPLP1 BEX4 BATF RNASET2 PGLS RPS10 EIF2S3 P2RY10 TCF7 BIRC3 EVC2 RPS4X RBPJ RPL35A BARX2 MRPL35 LIMD2 GRAMD1A NPAT RPS8 EEF1G NINJ2 RGS2 CNIH1 CD151 C12orf57 ITM2A IMPDH2 COX8A MAML2 NUDT16 FGFR1 TTN FKBP5 C19orf53 SMAP2 SMARCE1 SYPL1 MAN2B1 PJA2 DGKH RPS18 RGS10 CAMK1 TBXAS1 RPL18 KAT6B EPHX2 FZD6 NTRK2 MBOAT7 GPX4 PELI1 TLK1 CCDC6 DUSP4 GPX1 PSIP1 ZNF638 RPS13 NAP1L4 COX4I1 RPL36 ZNF580 LIMA1 NBEAL1 CYBRD1 RPL12 TBC1D4 NAB1 STAC NCOA7 WBP1 RPL10 RPL8 IRAG2 RPL13 HBS1L PHEX CARHSP1 MSI2 BBLN TSR3 CHGB GRB2 RMND5B PMAIP1 SMPDL3A HNRNPK EEF1B2 RPS9 ASNS TMEM134 ZNRF1 TSHR EVC TMEM123 SMAD1 RPS26 EIF4B RPUSD3 ATP5F1A COMMD6 LRRC8D IL6R ZC3H7A SLC7A6 PTPN14 CCNI ALKBH7 GNG4 EIF3E RPS28 SEPTIN6 PHB2 SIAH2 CTSB RHBDD2 CCR7 METTL8 HYI ZC3H12D SOD1 SFXN1 RPL4 IFNAR2 INPP1 LIMS2 CTSL ANKS1B COX5B ZC2HC1A MTA3 SCCPDH RPL37 HIF1A CHN1 KDM5B TESPA1 MAPKAPK3 FCRL3 ICOS PHACTR2 RPL23 TOMM34 TMEM245 SFI1 HS3ST1 PTPN13 IKZF4 ATM CD200 EDF1 GADD45G EIF3F RPL10A KCNK5 BEX2 EVI5 TMBIM4 DNPH1 RPL34 CD79B SRFBP1 SH3BGRL2 CD84 EEF2 MAGEF1 PON2 LYST NPM1 ISCU ARMH1 AMPD3 TNFRSF9 TIGIT RPL6 ELMO1 ERGIC3 FAM107B LHFPL6 BTLA RPS6 ARID4B SELL DLD RPS7 MYL6B CARS1 CORO1B RPS23 RPL11 BMERB1 DALRD3 LTAP1 SH2D1A EIF2D NMB RPL7A CD80 PYCR1 PAM THADA AHI1 RNF19A ALDH6A1 RPL24 WDR83OS CLPP SV2A TP53INP1 HECTD2 CCDC141 ASAP1 RPS5 TNFRSF25 CPM LIMS1 MRPL3 RPL18A PRDX1 HPCAL1 NDFIP2 DGKA CTHRC1 PKIA CEP170 SARDH EIF3H NME3 KIAA0319L CD28 EBI3 HNRNPLL CYSLTR1 SLC25A6 TMEM243 PEBP1 FBXO32 SLA TNIK ACTG1 SIRPG PABPC1 ATP5MC2 CRTAP RPL41 CD82 AP3S1 PAK2 LY96 SEC11A TSPO RPL22 CIRBP APEX1 CLNS1A CD27 SLC25A46 TSPAN14 RPL19 TIAM2 SPTAN1 PIK3IP1 ST8SIA1 CALM3 IL10RB HNRNPA1 CEMIP2 EIF3D SDCCAG8 EID1 ANXA7 ZBTB46 MARCHF3 RPL3 TOX TNFRSF4 NME2 ANAPC16 SHLD1 PFDN5 ITPKB FABP5 PTK2 ZNF292 UCP2 CCR4 PASK TSHZ2 AHR PPM1G OXA1L ZNF706 LDHB TNFSF8 MRPS21 SPCS1 TACC3 RPL29 RPS24 ZBED5 NFATC1 STT3B NAP1L1 BCL6 ATP5F1D COL9A2 MAGEH1 ANP32B ADPRH HMGN1 SFXN2 PTP4A3 MTUS1 MYCBP2 HMGN3 RPL32 SREBF2 GRHPR STAM TCEAL8 CAV1 ACTN1 PPP1CC EIF3L MPST SIPA1L1 RNFT1 FXYD5 VDR NIT1 ST13 FAAH2 TASL PARK7 ZNF610 SESN3 RPL15 ELAPOR1 MZT2A RPL9 RAB30 EEF1A1 TRAF1 NR3C1 STAMBPL1 SPOCK2 CD79A SGPP2 PCMTD2 CTTNBP2NL RPL22L1 PPP1R2 GRSF1 IGFL2 RAB11FIP1 ZEB1 IGFBP4 SMS NSF TMEM64 SLC35A2 RPL5 GYPC BTF3L4 CD40LG MEAF6
Column: 41467_2026_76101_MOESM4_ESM.xlsx-signatures-Unnamed_17

Genes (62): MFHAS1 GEM FAM174B TOX CITED2 IL10 ITM2A CADM1 RDH10 ICA1 SERINC5 CD4 SH3TC1 SMC4 PDE7B ALOX5AP PDCD1 TP53INP1 PKM FURIN DUSP4 FKBP5 GADD45G GNA15 TBC1D4 CXCL13 NMB IL21 IL6ST NR3C1 KLRB1 TSHZ2 TNFRSF4 ADGRG1 CD200 CXCR6 CREM CTLA4 LAG3 ZBED2 BATF PRDM1 ICOS G0S2 RBPJ TNFRSF18 STING1 ZEB2 HAVCR2 PLIN2 MAF KIAA0319L TNFSF8 RNF19A BCL2L11 CORO1B SRGN CD7 AHI1 SNX9 PTPN13 ARID5B
Column: 41467_2026_76101_MOESM4_ESM.xlsx-signatures-Unnamed_18

Genes (49): TRABD2A CD40LG BTLA CPM ICA1 MFHAS1 NUDT16 ALOX5AP METTL8 FKBP5 AHI1 G0S2 FABP5 SMCO4 IL6ST NMB TGIF1 ITPR1 SGK1 THADA TOX ADPRM FBXO32 CD200 NPDC1 PTPN13 TNFSF8 ID2 TSHZ2 NR3C1 RBPJ IFNG SESN1 CXCL13 NAP1L4 CHN1 CH25H DTHD1 IGFL2 GPR171 IRAG2 KIAA0319L P2RX5 RGS2 CDO1 CYSLTR1 DNAJB14 POR PGM2L1
Column: 41467_2026_76101_MOESM4_ESM.xlsx-signatures-Unnamed_19

Genes (37): MTHFD2 DTHD1 CTLA4 ZBED2 IFNG BTLA ID2 IRAG2 ITM2A PDCD1 TNFSF8 CD200 PTPN13 COTL1 RGS2 LIMS1 FKBP5 CREG1 SNX9 TMEM243 ALOX5AP SMCO4 RBPJ DUSP4 YWHAQ CCL4 IL6ST IL21 RGS1 MYO7A ITPR1 SRGN NR3C1 NAP1L4 CXCL13 TOX RNF19A
Column: 41467_2026_76101_MOESM4_ESM.xlsx-signatures-Unnamed_20

Paper: PMC13586225 (part 3 of 11)
